Source: Rummagene, which extracts columns of genes from supplementary tables. Genes are given as human symbols even where the study used another organism, and not in the table's order.

Genes (19): APC, CD2AP, CDH1, CDH2, CTNNA1, CTNNB1, GSK3A, GSK3B, LEF1, MYC, NKX6-3, PTK2, PTK2B, PXN, TCF3, TCF4, TLE5, TLN1, ZEB1
Column: mmc1.docx-2-Gene
Caption: Supplementary material

Paper: PMC4972521
